Paper: PMC6391848
Source: Rummagene, which extracts columns of genes from supplementary tables. Genes are given as human symbols even where the study used another organism, and not in the table's order.

Column: Table_4.XLSX-TGTGTGA_MIR377-Unnamed_1
Caption: 5B, in which the targeted relationship of miR-377-SOD1 was predicted in the LncRNA–miRNA–mRNA network (**Supplementary Table S4**)  Click here for additional data file
Genes (165): ABCA9, ADARB1, ADRA2B, AGPAT4, AMACR, ARGLU1, ARHGAP21, ARID1A, ARID1B, ARID4B, ARK2C, ARL8B, ARMC8, ATXN2L, ATXN7, ATXN7L1, AZIN1, BAZ2A, BAZ2B, BCL2L1, BTBD7, C2CD2L, CACNA2D2, CAMK2N2, CAMTA1, CAP2, CAPN5, CD93, CDKN1B, CDON, CELF2, CNOT7, CPEB4, CPLX3, CPSF6, CREBL2, CSRNP3, CTCF, CUL1, CUL4A, DHCR24, DLGAP4, DMTN, DNAJC6, EDNRB, EGR1, EGR2, EIF4E, ETS1, EYA4, FAT2, FMR1, FNBP1L, FOXN3, FUT8, FZD4, GGA3, GLYR1, GPR85, GRSF1, GTPBP8, H3-3A, H6PD, HAO2, HDAC9, HMBOX1, HMOX1, ITPRID2, JAG1, JAZF1, KCNMA1, KIF2A, KLHL2, KLHL35, KLHL9, KLK10, KPNB1, LAMC1, LMX1A, LRP12, MADD, MAP1A, MAX, MDM2, MIER1, MINAR1, MRFAP1, NAA15, NAPB, NBEA, NCOA6, NDEL1, NELFA, NKX2-2, NR6A1, NRG1, NRK, NSD2, NT5C3B, NUP153, OSGIN2, OTULIN, PDGFRA, PHF21A, PHF3, PHF6, PITX2, PLCB1, PPM1F, PRKD1, PRP4K, PRR7, PRTG, PRX, PSME4, PTMA, PTPRN, PUM1, QKI, RABGAP1, RASA1, RBPMS, REEP1, RET, RICTOR, RNF145, RNF182, RNF38, RPGRIP1L, RPS6KB1, RSBN1, S1PR1, SLC11A2, SLC39A10, SLC6A8, SOD1, SRF, SRPK2, SRSF1, STK35, STRN4, SUMF1, TAPT1, TEAD1, THADA, TMED2, TMX1, TP63, TRIOBP, TRIP12, TRMT11, TTC23L, UBE2D2, UBE2L3, UBP1, UNC45A, VCPIP1, VEGFA, XIAP, ZBTB4, ZDHHC14, ZEB2, ZFP36L1, ZFX, ZNF462

Column: Table_3.XLSX-HALLMARK_MYOGENES-Unnamed_1
Caption: for a high enrichment score of the myogenesis-related gene set (NES: –1.83, FDR: 0.0003) (**Supplementary Table S3**)  Click here for additional data file
Genes (178): ABLIM1, ACSL1, ACTC1, ACTN2, ADAM12, ADCY9, AGL, AGRN, AK1, AKT2, ANKRD2, APLNR, APOD, APP, ATP2A1, ATP6AP1, BAG1, BDKRB2, BHLHE40, BIN1, CACNA1H, CACNG1, CAMK2B, CASQ1, CASQ2, CAV3, CD36, CDH13, CDKN1A, CFD, CHRNA1, CKB, CKM, CKMT2, CLU, CNN3, COL15A1, COL1A1, COL3A1, COL4A2, COL6A2, COL6A3, COX6A2, COX7A1, CRYAB, CSRP3, CTF1, DAPK2, DENND2B, DES, DMD, DMPK, DTNA, EIF4A2, ENO3, EPHB3, ERBB3, FABP3, FDPS, FGF2, FHL1, FKBP1B, FLII, FOXO4, FST, FXYD1, GAA, GABARAPL2, GADD45B, GJA5, GNAO1, GPX3, GSN, HBEGF, HDAC5, HRC, HSPB2, HSPB8, IFRD1, IGFBP3, IGFBP7, ITGA7, ITGB1, ITGB4, ITGB5, KCNH1, KCNH2, KIFC3, KLF5, LAMA2, LARGE1, LDB3, LPIN1, LSP1, MAPK12, MAPRE3, MB, MEF2A, MEF2C, MEF2D, MRAS, MYBPC3, MYBPH, MYF6, MYH11, MYH4, MYH7, MYH9, MYL11, MYL2, MYL3, MYL4, MYL6B, MYL7, MYLK, MYO1C, MYOG, MYOM1, MYOM2, NAV2, NCAM1, NOS1, NOTCH1, NQO1, PC, PDE4DIP, PDLIM7, PFKM, PGAM2, PKIA, PLXNB2, PPFIA4, PPP1R3C, PSEN2, PTGIS, PTP4A3, PVALB, PYGM, RB1, REEP1, RIT1, SCD, SCHIP1, SGCA, SGCD, SGCG, SH2B1, SH3BGR, SIRT2, SLC6A8, SMTN, SORBS1, SORBS3, SPARC, SPDEF, SPEG, SPHK1, SPTAN1, SSPN, STC2, SVIL, SYNGR2, TAGLN, TCAP, TEAD4, TGFB1, TNNC1, TNNC2, TNNI1, TNNI2, TNNT1, TNNT2, TNNT3, TPD52L1, TPM3, TSC2, VIPR1, WWTR1
